Paper: PMC6167382 (part 2 of 3)
Gene lists read by software from the paper's tables and supplementary files (Rummagene). Names were converted to human gene symbols, whatever the organism studied; row order is not kept.

Column: 41467_2018_6258_MOESM4_ESM.xlsx-TEAD-associated_GSC-Specific_UP-Nearest_Ensembl
Caption: highlighted striking similarities in chromatin plasticity between development and cancer, which support progressive GSC growth8,**1**  Supplementary Data 1
Genes (2371): TTC39C HLA-DOB EXOSC7 KCNN2 NAV2 CST9 CITED1 H6PD MROH8 SNAI2 PLA2G2D FMN2 LNPEP DOCK11 HLX PRDM6 CD300LB HUNK ARHGEF17 CPD IL17RD SPSB4 BCKDHB SEC61A1 TUT7 BCL2A1 VANGL2 RNF157 GRAMD2A CFDP1 AGFG2 MRAP2 ST8SIA5 PASK LRRK1 CDC7 SEMA3E EIF4E3 KLF11 TMEM178B SPDYA MPRIP PCOLCE2 SLC25A51 UBIAD1 SRPK2 MOB1B MYOM2 ZDHHC17 MTUS1 ABCD3 ARHGAP17 ABTB2 MED30 AQP1 CLUL1 STAC DKK3 WIPF3 WASF3 XIRP2 NPLOC4 ABCC6 EDA2R LBH NPTN TMSB4X CYP26A1 ZFYVE9 SPRY1 MGLL SMAD3 SCN7A PDLIM1 CDRT4 EPHA2 CREB1 NELL2 ZC3H3 FOXP1 KLF9 ADGRB3 SNX5 LYPLAL1 PLOD2 NBEA CCNL1 POLR3C ACTN2 ALG10B GATM PAMR1 FOXD1 NDUFAF5 CADM1 ARHGEF4 JADE3 PON2 TMX3 ELOVL6 ROBO2 LRTM1 KATNIP ATP2B4 ARID5B TNFRSF11B EIF1B MCF2L RCOR3 COG7 IFI16 AFAP1L2 ZNF804B IGFBP2 PIGV CENPP STK32A DROSHA SOCS2 LMNTD1 ADO CLDN1 CDK6 TTYH3 CBLN4 GPR183 ROCK2 TRIB2 MGAT5B ANKDD1B NADK2 CEP78 CAPRIN1 MTHFD1L ZNF770 HHLA1 PDE10A MAPK4 SLC12A8 TC2N SELPLG ATP6V1H C1orf21 PYGO1 PTPN14 TBXT PTHLH PDCD6IP PLAC1 TGFBI SMIM20 PTGS1 TASP1 FAM3C DUSP8 UGGT2 GPX3 EID1 CRB1 PLD1 DEGS1 TTLL4 PLPP3 ATP9A CINP TXNDC2 SH3BP4 IFITM3 CA6 DYNC2I2 SLC1A1 PITPNC1 HIF3A ASPHD2 MTURN TMOD1 SIL1 FKBP9 RFC5 GADD45B CDC42BPA MRPL44 ENDOU PTPN20 GPAT2 SLC28A1 JPH2 MSI2 EXOG SEC23IP MUSK SASH1 TOP1 TCP11L2 RAMP1 RND3 FABP5 AGPAT4 TBX15 GLDC GPR68 CLOCK JADE1 SH3GLB1 SPATA19 ACTL8 CA7 TNIP1 CTIF RYR3 MXD3 SCARA3 SLC24A5 WDR41 QRSL1 AP1S2 EEIG1 MUC22 LHX2 GLUD1 ELMO1 DNPH1 NMT1 INSIG2 NHS FAM180A SWAP70 ATXN7 IPPK PSME4 TRABD2B MAST2 EEPD1 SLFN12 KLHDC8A SH3RF1 FAM184A BTBD3 PLB1 SRSF5 PRDX1 UNC80 NEIL3 PREX1 SPATA9 CENPO PLA2G4A ERCC6L2 RFK EDEM3 GRM5 RMP64 LNPK PCSK1 CLCN3 CRTAM SCN4A XXYLT1 TCHP POU2AF2 ACTL6A PLPP1 NNMT DIRAS3 PDCD1LG2 MSTN RADIL SLC51A PNOC NT5DC3 LANCL3 NRXN1 WNT5A MYOZ2 GRIK2 PHLDA1 PLA2G2F CDK18 RAD51D BEND5 ZNF277 HMGCR CCDC182 SMIM15 STX16 OCIAD2 RTTN LDLRAD4 VGLL4 HSD11B1 VWC2L RASGRF2 MDH2 NRXN2 RPEL1 ADAM17 NFATC2 RHOT1 DGKH USP11 WWC1 CRYBG1 RHPN2 DLG1 TSPAN5 SMPD1 CHCHD6 APOL6 CCDC126 RNF180 MYL9 PHKG1 NSMF HACE1 INA SOWAHC GSTM5 BEND3 PKN2 RFPL4B TOLLIP NEXMIF TIAM2 PROX1 C2CD2 RAB17 JUP HS6ST1 CRIPTO3 TMEM132A RAB1A ASAP2 NR2C1 RAB20 CCND3 RASA3 DAG1 SUSD3 TNRC18 NTMT2 BOC MPND DRC8 EPHX1 GNG12 CALN1 MEGF9 ICA1 BDH1 LPP FNDC3A POLR2H BICD1 ABCC1 CD44 SCRN1 TMEM161B ADD2 SLF2 TMEM229A SESN1 EML1 C8orf74 FRMPD2 OXTR MYO1C PITPNM2 CLEC18C KLF4 OPRM1 SCHIP1 TMEM268 PYGB ABI2 BHMT SMYD3 TCF7 GRM3 BCL6 SLC38A6 CCDC91 TIMP4 CSNK2A3 ENOX2 DENND2D METTL6 IVD XBP1 IFNB1 RPN2 SHLD1 NAV1 STAMBP DENND2B THSD4 MPZL1 B3GNT5 IL6 IFI27 STAB2 CAPG TBK1 EPC2 MATN3 SH3PXD2B SUSD4 NPY PEX2 TRIO DOCK7 PITPNA SMYD2 HACD3 ARHGAP27 GPR87 PKP1 ASXL1 PTCH1 PZP XAF1 COPRS ARFGEF2 KCNH2 PON3 OPTC RFTN1 KCTD12 LSM6 SH3GL1 ANKRD13A PTPN1 UBR5 PRKD1 RASSF8 ERI2 AHCYL1 F3 MPDZ PGAM2 TBC1D20 SAXO4 VASH2 CSRP2 STK17A RIT1 BNC2 CHCT1 VDAC1 TRIM22 DRD2 RPL27A CAB39L TK2 PTPRF TMTC1 FEM1C ALDH3B1 GNA12 FNDC9 GPM6B RAD51B DOK1 LRATD2 E2F7 GAS1 CASK AFG2A EFHD1 RAB4A WDR26 DERL1 CSMD1 ASIC2 LCP2 PACRG CELF2 PRKCE HRCT1 KIF18B CAPRIN2 KMT2A ACAA1 SCAF8 PRDX6 LRRN3 AFDN OSBPL6 IGFBP5 GABBR2 CLEC18A CRYGN SLF1 NTN5 HOXB2 ATP6AP2 TESC RAB27B CSRNP3 DTNBP1 NDUFB4 HSP90AA1 DGKB CDC14A MFAP3L TMEM181 RGS7 IL5 TMTC3 PPP1R1C NXPH1 ELP3 ANKRD50 TNS1 SERPINF1 CCR1 PFKP LUC7L2 A3GALT2 GSG1L DPF3 SLC39A13 ARSI MAML3 SLC17A6 LPCAT2 ABCA4 CDH8 PPP2CB KCNAB2 OR9Q1 CNIH3 MRPL13 MYRIP WNT3 CXXC5 LIMS1 MAMSTR EPS8L2 WDR17 AHCYL2 ANKK1 GABRE HSPB7 NCAPD3 SRPX UBE3D POFUT3 ATP2A2 SHROOM3 C4orf51 CDH20 EPHA3 SLC2A1 DENND1B FGF6 PDIA6 RECQL5 GLIS1 IQGAP2 RHEB UBE2H SRP14 VWA3B PKP4 ADH5 GPR39 BANF2 TNFSF13B SPRY2 GPR143 TENM2 RGS10 MTERF1 NUFIP1 NANS LAPTM4B ETFRF1 LYPD6 MERTK XYLT1 CORO1C C19orf33 GLUD2 TINCR TTC39B GASK1A CXCL8 FOXK1 ARSL RGS12 PANX1 DPP4 BTBD9 LAPTM5 KDM4B CWF19L2 MCUR1 PRODH ESRRG TM4SF20 CAMTA1 EPDR1 SPPL2C FIGNL1 ZNRF2 SYTL5 FTHL17 SEMA3A SLC10A7 KRT85 TMEM53 SSH1 LYPD1 GARIN1B ZNF648 ASAP1 GLG1 CHST9 LRRTM4 CIPC BMPER SAE1 HERC6 MYEOV VSX1 PCDH9 PLS3 ECT2L ABHD2 TRMT9B ENO1 TMEM108 GPD2 MEF2C ADAMTSL4 LRP4 CPAMD8 CFAP90 JARID2 PRKAG2 OR1L3 RPAP3 ANXA1 ZNF516 BAIAP2L1 MOB3C LRRFIP1 ZDHHC23 FHL1 CD5 TRAF3IP2 KIF5C NFIB KDM7A SPOPL NEK6 GPCPD1 CTTNBP2 DST DOP1B PSMC3 ASB5 NAPB DTNB LUZP4 LARGE2 DUSP1 RAB3GAP2 TMEM216 CSPG4 GRIK3 HPR AQP7 CSF3R ELK3 ZNF184 EPHB1 SLC16A14 PIEZO1 SEZ6L COL6A5 LYPLA1 SLC20A2 PCDHGA9 KAZN NIM1K ROS1 SH3GL2 ARG1 FOXN3 DIPK1A DYRK1A FERMT1 KCNC1 NBPF20 SULF2 KCNH7 YTHDF1 FOXI1 OSTF1 GFPT1 TMCC3 DOT1L PACSIN2 CASZ1 NKX2-5 NCK2 GLRX3 KRT5 CCIN MMP19 AFAP1 CBLB DHRSX GABARAPL2 ATXN2 FZD7 PPP1R12B TRAM2 CSGALNACT1 URB2 CNTNAP2 FHL2 ENSA TUBB6 MFSD2A BRINP1 FYB2 CLIP2 SCFD2 ITGA7 YWHAG TBX4 ZBED1 JAKMIP2 LGR6 HPGDS SLC3A2 DLC1 INSR TMEM174 DCT FGD4 EVA1C NRBF2 SLC35G2 LRRC75A OR2K2 SP3 NPAS3 PHC2 BRINP2 JMJD4 NPNT DNAH7 C2CD3 KIF14 THOC1 SLC22A13 STRIT1 VAV2 LRRC27 STMND1 FDX1 PKD1L1 VSTM1 MKLN1 POU3F2 ASXL2 ARAP3 DDX47 CTSB GPD1L NLGN4X SOWAHB TMEM270 ARHGAP15 RSPH3 C11orf87 ZIC4 VAPA NYX PLD6 SYPL1 KRTAP19-8 SLC35D4 OGDH CCDC174 OR4F21 CDC50B KIAA1958 IL16 COL2A1 MAGEF1 SCG2 ZNF331 STPG4 TASOR KBTBD8 XRCC4 GOLT1A INTS8 NR5A1 VPS41 SOX5 RHOB SPAG17 GALNT8 PIK3R1 TJP2 GSG1 MALL SLC29A2 HEG1 CAP2 DENND2A MAP3K13 SATB2 CPA6 CARMIL1 SPATA31D1 ACSL6 ANGPTL1 KCTD3 BMAL1 NXNL2 TMEM117 STK24 GAB3 RAPGEF5 SLC35H1 NR3C2 FNBP1 PRMT3 LDLR CDC14B LAMC1 GPR25 OSBPL1A NCEH1 TMX1 LGI1 STIM2 DCAF5 OR51B6 SEMA6D ATL2 SND1 RUNX1 RHOBTB3 CEMIP2 PCDHGC5 PPM1F PLXNC1 TRAK1 GREM2 S100Z ST8SIA1 MXRA7 SLC25A18 DOK7 RPLP1 NR1D2 PDE4B KCNA1 PAM OTOF SORBS2 XKR6 DMAC2L BCL10 DPP6 GRIP2 SPDEF HAO1 CHST7 WAS MAFB RAPGEF1 GNA14 CEMIP KRT81 SLC41A3 DAGLA POLR1E MID1 CXCR4 GLI3 ZNF462 ALDH8A1 FAM43B HSF2 FUCA2 OSBPL3 KALRN GPA33 RUFY4 EPAS1 LRATD1 ERMP1 PCSK5 ALDH4A1 DDX10 XPO1 SIGLEC1 ZC3HC1 DISC1 IRX2 MMP16 RASA4B HES1 LRRC70 C6orf15 UST MBNL3 FGF1 ELF5 ADGRG7 COX7A2L PCDHB9 GPNMB LRRFIP2 EZH2 EYA3 HIVEP3 ITGAV CCL17 KCNG2 PIGBOS1 RPE65 GOLIM4 S100A7A GRIK4 HMGB4 SLC14A2 CLDN12 BCO1 VASN PCCA DGKG SRGAP1 TMEM100 SLC16A2 BAG3 TNFRSF21 PLEKHA1 MAP3K1 TTC1 PCMTD2 TENM1 SLC25A25 BCAR3 NPSR1 MMP17 GRHL2 GJB5 PIP5K1A ZNF365 CDH18 MSRA TGFBR3 NR1H4 PINK1 KIF21B ARID4B IFT54 CREB5 SSR3 HAUS6 DBX2 ENTREP1 PLEKHO1 IL12RB2 RYK DDX18 STIMATE-MUSTN1 HADHB GNAS PXYLP1 GPHB5 CAMK2D NPS MRPL38 CCDC197 SUN5 SPTAN1 MARVELD3 SLC9C1 SUSD6 IRAG1 ADAMTS1 PDGFC ZC3H15 ATP6V1E2 STON2 CDCP1 PTPRZ1 TFAP2A GTPBP10 FAT3 CLIP4 SCAF11 THUMPD3 CCN6 COL28A1 EMC2 IQSEC1 AUTS2 COL4A6 APBA2 ZBTB18 TMPRSS2 CHI3L1 CACNA1S PLXNA4 GNLY MAP3K7 MN1 POT1 SAXO2 QKI ACY3 CRACDL FOXO3 LRPPRC CSPG5 NPVF ELAVL4 DTX1 RAB31 HCRTR1 JAK1 PHYKPL SERTAD2 LMO3 SLC27A6 TMPRSS12 HLF KCNN3 GLB1L3 ZAR1L SORBS1 BPGM ZNF521 CDK5RAP2 PLXNA1 NEDD9 FASTKD4 WDR72 SYNPO PXDN RNF38 NEU4 RPL29 CEP43 IRF2 DISP1 IPO7 TMC4 STK38L CRACR2A COL23A1 PHLPP1 CD14 EN2 ZNF254 CMIP CNR1 GRAP2 RSPRY1 PDE4DIP H3-3A FHDC1 ZSWIM6 RNF11 HOMER3 NUDCD1 HPCAL1 ST6GAL2 PRKAR1B STK10 MAD1L1 EEF1A1 ARNT RNF112 ALOX5AP ECHDC3 BOD1 SPON2 GAREM1 DYNLL1 LIMCH1 MTMR2 MAP2 NOVA1 CADM2 FBXL22 RASEF KRT4 ZFR DUT MYL3 C8orf58 PPFIA1 BMP2 ETV4 OAS1 ARHGEF6 ST6GAL1 RANGRF STRIP2 SLC25A43 PMPCB ZHX3 ZFP36L1 NAMPT SHANK2 B3GLCT MYT1L BACH2 FMOD WIPI2 CELA2B LINGO1 KCNK4 ACO2 CLEC3B SLC15A3 LIMA1 ADAMTS3 EPS8L3 ARK2C DAAM1 ANO5 BCAT2 BTBD10 TFCP2L1 ZFP92 ARHGAP42 KYAT1 TRARG1 PRG3 ATG7 TMC5 KIF12 TSN SLC4A4 FERMT2 LRRC8D SEPTIN7 GDPD2 TMEM182 SAT1 FILIP1L MTMR10 C18orf54 DPYSL2 ZNRF3 ARHGAP19 CSNK1G3 RIN2 CPNE5 HK2 AKAP19 DAD1 DDB2 SIRPA MARCHF10 KLC1 ATP5PF SHROOM1 MINDY4 OSBPL11 ELN P2RY6 INMT LRRC4C KAT7 DCLK2 CACNB4 CYB561 HOXD11 XPR1 SNX31 CHST12 GRB10 ASAP3 CX3CL1 MYL10 MATCAP2 ESR2 SNX19 LAMA1 ZNF862 SLC15A2 RREB1 VAMP3 PTPDC1 SIPA1L1 PGAP1 MEAK7 AMER3 FAM187A DIO1 LMBRD1 CD5L ACSS3 GPATCH2L UQCR10 HDAC9 ANKUB1 REG3A DCAF17 RHOU MAP1LC3C HABP2 FAM167A CHPT1 DENND3 SERPINI1 DMRT1 ANO4 OSMR SLC35F1 C16orf95 PPP1CB CSTF2T CWH43 ANKFN1 ABCB7 LPIN2 CTNNB1 LGR5 KRT7 UBE2Q2 COA5 TRIM2 DMRT2 ABHD10 PCDH19 TPBG CPLX2 DIPK2B TNS3 ARHGAP23 PRDM2 IL1RAP SGMS2 SUCLG2 IRX1 PPP1R21 LAP3 TP63 TSPAN11 SEC61G TRERF1 RAG2 WNK3 CHRM3 FAM78A RASSF5 TMT1B FAM120A PAX7 CDHR3 DDO SCARB1 F2R SUSD2 FERD3L MAGI3 NUP205 REV1 AFF1 LPAR6 PXN MOGAT1 CAMK2G PRELID3B KLF2 ZNF486 SYNM WWP1 CCNH GTF2I PBX1 TGFBR2 BICD2 MYO16 COMMD7 SLC29A4 BUD13 ATP6V0A4 SLC38A12 TNC CCR7 LIMK1 TANC2 MOB4 TXNRD3 NOL11 SYCE1L IFRD1 SERF1A TANK SOCS3 SHQ1 SSBP2 FLVCR2 POLR3H BACH1 ICOS GALNT10 HRH1 CCDC3 PRDM5 CCDC112 MYLK3 TACC1 CCDC34 CD101 C1orf226 SEMA5B GALNT17 ADCYAP1R1 AUH FAM107A ARHGEF12 CEP41 GFPT2 MDM2 SLC7A11 MCC EDAR MAST4 KLF15 GARRE1 LONRF2 RPS6KA2 ADAMTS10 CSNK1A1 FAR1 DGKI ACO1 NEDD1 CACNA1E LYRM2 HMOX2 TMEM143 FEZF2 ETV5 MYO10 SPRED1 TLR5 PDE1C TSPAN12 GALNT15 KIF26B TLK1 FMNL2 GYPA IGFBP4 ESYT3 MED13 BAZ2A MEP1B PALLD ZEB1 KCND2 PTPRO EGFLAM SOBP CTSS ARMC12 ADAMTS6 ADAR BCR GTF2IRD1 RPS27A TRPM1 IWS1 KANK1 LMCD1 AAMDC CCDC57 TMEM163 FOXO6 MRPL14 DCAF4L2 PNPLA8 GXYLT1 GNPDA1 CCDC86 TBL1X DENND1A KBTBD2 MAMLD1 STAM2 GBA3 TMCO4 ABLIM1 PRUNE2 TRAF4 PCTP RAD9B FSIP1 AOC1 KMT2E ADCY1 MYO5C ANTXR1 ZBTB16 DLG2 RCSD1 SUSD1 SLC9A8 VPS13B TRIL MYH11 REEP3 WNT2B NFKBIZ SLC24A4 CDS1 ADGRL2 CNGA3 SEMA5A DNAH11 GYG1 MED12L PROCA1 PHACTR1 AVL9 SNX16 TJP1 CHLSN KCNF1 SNN CNTN1 NEB OVCH1 KCNE4 MRAS NCS1 GSDME PLEKHA2 RANBP3L COX20 ADGRG1 DMD TMEM71 SRSF10 PLCH1 LRP1 GSC CCDC163 MSN ZC3HAV1 DOCK4 CWC27 DCUN1D1 SLC23A2 UNG NUP35 ANO6 RIN3 SYTL4 TMEM217 UBE2U LPAR1 RPS6KC1 GPR18 HDAC4 TCTN1 ZNF429 PPL EVPL ANKRD46 KIAA1671 LRIG1 GPR156 SERPINE2 SPATS2L PAQR5 CERT1 RORA EPB41L4B GSAP PDGFRA DGKZ UBE3A TRIM34 SLX9 MAGED1 PTN PRUNE1 PARD3B PEBP4 PTTG1IP PAQR8 FAM177B AMIGO2 CLIC6 MAPK8 SIPA1L2 SLC1A3 LAMTOR3 RNF144B SP4 ATP1A3 RIPOR2 IGSF3 ANXA6 UCHL5 TECR BECN2 CNTNAP5 DNAH14 SLC20A1 ALDH3A1 GRAMD2B SLC9A6 PTAR1 FBN1 NENF SNTA1 PSD2 GRIA1 MTNR1B RFX2 XPNPEP2 FGL2 MTPN ARHGEF26 MEOX2 FAM135B ZNF704 PPP1R12A ABCB5 CST3 PTPN3 SEPTIN9 VSTM2L TPD52 SLC35B1 POLR3A BMP7 PLAUR EEFSEC SYT12 ABCA13 ARPC5L ADCY9 RAC1 ALDH1L1 GPR12 FJX1 MACF1 PLSCR1 FABP12 ETV1 MCFD2 HMBOX1 SMIM3 DUSP4 CD99 NIN ARMCX2 LY75-CD302 SCN10A MEX3C SLC11A2 MTCL1 NIBAN1 RFX3 DAPL1 PSMB7 CUX1 WRNIP1 KIT COTL1 EML4 DGKD CETN1 GJA3 TMEM87B USP9X RBM38 TCF12 HSPG2 FGFR3 IYD TMEM41B DYNAP ASTN2 B3GNT2 TGM3 SPA17 PECAM1 EGLN1 PRELP NTM PTTG2 GBE1 NLRP14 ZBTB44 SIN3B SLC40A1 B4GALT5 SNRK PRDX4 WWOX EMC3 FRMPD4 NRDC NOS1AP SLC1A2 KIAA0040 USO1 LAMA2 KCNQ4 RIC8B PDZRN3 KCNIP1 PLA2R1 SH2B2 COMMD9 ABCA1 APOLD1 SPTBN1 PDZD2 RHBDL3 ABR RAB29 CROCC SMC4 LITAF NID1 TRIM32 SLC7A13 DCBLD2 THADA GSK3B SLC18A1 PEG10 HIP1R VCX3A GHRHR INSM1 MBP DPF1 AGT BHLHE41 NINJ2 CIDEA ALPK3 TIPARP EMX1 HAAO TRIM29 NRP2 SHE FAT1 ITGA2 OR52A5 RHEX NTSR1 HIVEP1 EGFR AXIN2 PSMD1 MICAL3 OR5AC2 OSTN RTN4R NFIC PMEPA1 GALNT2 RNLS HCN4 SLC2A13 CSF1R RHBG GPR34 CHST2 ZFAND6 VIPR2 SH3D19 PSME3IP1 GLCCI1 ATXN1 EFHD2 GIMAP2 SUB1 PTPN9 RPH3A PRKCH TIE1 FBXO7 NKD1 YPEL1 DPY19L3 RCAN1 IGFBP7 IGFN1 INO80D EGR3 SLC22A12 MAPRE2 ATP11A VAV3 GRIN2B ATF7IP VPS37B DHRS7C WSCD1 RERE NDEL1 RAVER2 ANAPC16 LYST ITGA6 GLI2 TANC1 CCL25 TOP3B GPM6A BARX2 CRISPLD2 ATP1A2 FNDC3B MACROH2A1 LRRC38 F2RL1 TRIM8 CP POLR3B MYO3B C1orf87 ANKFY1 MAP4 E2F1 EML6 C3orf70 UBXN8 C5orf22 NT5E COL5A3 OR1M1 LMX1A NSG1 EFCAB6 AFAP1L1 GBX2 SLC37A3 NCF2 FABP7 ELANE SPRED2 ADGRF1 SLC35D1 ABCB4 ATG4C DCN HERPUD2 VCX2 SCAI COL6A3 TXNDC11 NSMCE3 ENTPD4 RELN OSGIN2 IL18 CUBN CDC42BPB SPP2 ANKRD63 DHX36 ABCC4 ITGAM ZNF148 SIAH2 SPATA6 CLEC2L SOX13 FAM50B AKAP13 SMAD4 PRRC1 ZSWIM7 SREBF1 GP9 FBXO38 SULT2B1 UPK3B OPN5 ACLY NPL ERBB4 PRR18 GRIA3 ACER3 OLFM2 ADAMTS17 CSTPP1 RUVBL1 MARK3 PLEKHG1 DUSP10 MESD CHD9 VWDE TRIM66 DAB2IP PSD3 TRAFD1 PTCD2 FAM174A GABBR1 SEPTIN11 FHL3 DRC1 EPHA4 VCAN RLBP1 DNAH9 TMEM200C NRCAM SLC13A1 CUL2 RASSF2 BCKDHA USP3 FAR2 ETF1 ADGRA3 FAM9C CENPX ZC3H4 AASDH HTRA3 DSTYK PTPRG MYOC ARHGAP6 CYB5B FABP6 ADAM19 RALBP1 RPE OSBPL5 VEGFA WNT10A SHC3 FAM78B GHRH PLK4 TSPAN16 ABAT CLSTN2 ABCC12 ZFAND3 PRICKLE2 GOLGA7B INTS9 CHL1 PTK2B CTNND2 NHSL3 NTRK2 RARB LIMS3 NOX3 YWHAQ MYH3 PPARGC1B SLCO2A1 EIF5 ECM2 NBPF9 ATP1B4 PRR7 YKT6 RPS14 CAMK2A DOP1A CDH4 SIPA1L3 TNXB AR NOTUM GPR160 MFHAS1 MFSD2B LSMEM1 WDR75 SYBU PRSS53 ITPRID1 KCNS1 PLPP6 BMPR1B MATN2 TAX1BP1 LRRN2 GMPR TMEM209 MED13L OMG CACNA2D3 ALPL CRY2 CAMK2B PDK4 OLFML2A SNTG1 PLEKHG7 CHST3 LMNB1 CAV3 UBE4B SMC5 LRP1B RGMA ZNF436 ARL4A TREM1 EGLN2 SPARC CMTM3 RAB6B SALL3 KLHL4 BHLHA15 RAD18 GPR137B PLEKHG6 DDAH1 OPCML SORCS1 BCL2L14 KCTD2 DYNC2I1 SAPCD1 RBBP8 PWWP2A STON1 CHN1 RMDN2 CDKN3 ACSS1 CACHD1 ZNF395 SYNJ2 SNX7 ZFHX3 RABGEF1 TOX2 PAF1 MLEC TLE1 PEX39 FAM20C PLEK WDFY3 HPD TNIK IGFL3 PYDC2 CRB2 INTS10 SCMH1 RMI2 EYA2 SLC2A14 TRNT1 TNFRSF19 FGG GAB2 FRMD3 BASP1 ADGRL3 SMPDL3A ATP2C2 UFL1 RASL10B SLC4A5 LDLRAD3 MTTP APCDD1L SLC6A6 SLC44A3 ARHGEF10L GSN DIO2 SPIRE1 STRA8 INTS6 SHISA9 TRPS1 MB DRD3 PDPN SPON1 BPIFA3 LCLAT1 SORL1 NIPAL4 ATXN7L1 CDH2 CGNL1 CNOT6L SPATA13 EMILIN3 PCDHB10 JPT2 ARHGEF7 QTMAN PPDPFL SPIDR CLK3 DPYSL3 PNRC1 TRMT44 COL4A2 EPM2A TMOD4 TLR4 TEX2 EIF1AX EDEM1 MAN1C1 LRCH1 GFOD1 NHSL1 NOTCH2 UNC5A GLIS3 LEP PSEN2 ASCC1 BRAT1 PRDM1 MON2 ANKRD6 S100A10 AMZ1 KDM2B CNN3 BSN FREM1 SPDYE2 TENT5A DCDC2C MGAT1 PRP4K LRTM2 GK5 BRME1 TEAD1 CCDC63 RFC3 SLC22A7 PTPRJ SP2 NR4A3 FRS2 CLNK SESTD1 RNF24 THSD7A GP2 IGFBP3 NFATC1 ARHGEF3 MAPK1IP1L EFNA5 ADAM33 CALCRL COL26A1 SLC24A2 CRY1 KNDC1 KIF1A PPFIBP1 FEZ2 CNNM2 DCBLD1 DTNA CACNB2 KIAA1549 VPS53 NEK7 EPS15L1 TET3 NCOR2 TGM5 NR4A1 MRTFA ZNF860 SHROOM2 ARSD NRSN1 CABCOCO1 MYLK4 PTH2R ATP7B PUM3 CDK14 ADGRV1 HP FBXW11 ZDHHC15 RASL12 IL18BP SAMTOR RAMP3 PMVK TAB2 KCNK9 PDE4D NUAK2 FYN GADD45A VNN2 FHAD1 MAF GHSR CDK5RAP3 PRMT2IP BRD1 HPS3 CD83 AGMO MAP3K5 S1PR3 DTD2 TNN CDCA7L DNAJC5 CDAN1 ATIC KHDRBS3 ADAT2 MIS18BP1 UBE2T CUEDC1 SLC4A3 GRHPR BMP4 MYOF ARHGAP8 TNR ZNF608 RNF182 ERICH1 FBLN7 IRF5 SSBP1 NEO1 SLC35E1 SFXN5 SIM2 CD86 HIVEP2 ABLIM2 ACHE BBOX1 CD6 PEX26 ULK4 DPT CPEB2 TLE3 RGS8 GAS7 ASGR2 CYP2J2 GIT2 CEACAM19 GGACT TCP11 SESN3 CDC42SE2 CLPX TAF1B MRPS22 SLC4A1AP HAUS7 RNF185 STMP1 PPARGC1A MYOG NCALD NPAS1 PLXNA2 SFSWAP KCNMB2 STYXL2 GNB4 EGF ALDH1A1 SNX11 TTC28 C1QB CACNA1I CALD1 ALK SLC39A14 OLFML2B COBL KCNJ12 PJA2 PLA2G2C PORCN PDGFA LOXL2 UPP1 TMIGD1 PRCP SAMD9L TMEM109 USP38 PCMTD1 CHSY1 GNPDA2 PGCKA1 TSHZ3 CPLX4 CTLA4 CDH6 SLC38A1 UBASH3B YTHDF3 XRCC3 CADPS PDE7B MDGA2 SCGN PARP11 LAPTM4A SDK1 FAM181A LMO1 VPS13C CCS LMO2 CD34 OTOL1 CCDC90B PAX8 KLHL35 SH3KBP1 FAM135A MRTO4 CPXM1 BMAL2 DNER NUP214 C1QTNF6 ARFGAP3 ASB4 CRIM1 CCND2 STARD13 CALM2 PREP COX6C PARP12 DCP2 TFDP3 COXFA4 MIGA1 RALB GALNT3 ITPRIPL2 PCSK7 NES NFIL3 TRPM3 PPM1B UPF2 SPATA16 SSPN ZMAT3 PHF14 EIF4G3 ALKAL2 DNAJC6 SH2D4A UTS2B KLHL13 SMU1 PTPRE SLC25A24 NR2C2AP GOLGA6L7 MAP1LC3A ZIC2 SLC9A9 SLMAP ABTB3 PAPPA2 RETREG1 C8orf34 SNX10 FLNB NFE2L2 DSCAML1 PPIE ACKR3 ENDOD1 RGS1 NOS2 C8B PIK3CB DCAF8 STAU1 KRTAP5-6 AQP4 SNX29 THOC2 KRABD3 SLC5A9 LRRN1 JAG1 AP4E1 RGS3 LAMA3 S100A16 NOL4 CLEC18B DENND11 MRPS18A KLHL29 DERA DAP3 UBAP1 SDHB SEMA6A TMEM170B ATP13A5 PRRX1 BTLA ATP5PO PLCB1 TNRC6B TMEM64 KIRREL1 GPR55 AHNAK2 TRPC7 VMA21 ZZZ3 SLC44A1 BMPR2 CTCFL CRHR1 KDM4C PMP2 ARHGAP26 PNMA8A CEP350 GNAQ ADAM12 PPP2R1B PLPP4 ITPR2 GDF15 FAM178B

Column: 41467_2018_6258_MOESM4_ESM.xlsx-ALL_Developmental-sharedUP_peak-Nearest_Ensembl
Caption: highlighted striking similarities in chromatin plasticity between development and cancer, which support progressive GSC growth8,**1**  Supplementary Data 1
Genes (1955): HDAC9 UPP2 KCNH7 DLL3 POLD3 CCDC91 ARHGEF19 NLGN1 EIF4E3 VIPR2 SUCO GRB10 XPO1 HOXC13 XYLT1 MASP1 SPACA7 ARHGAP8 COL9A2 SYCP3 KCNMB2 CDC25B DMRTB1 PCDH9 PALMD XIRP2 DTNA SOX5 APH1B INTS9 RELN LIX1 KCNH8 ABCC4 ANKRD7 VGLL3 FGGY KCTD1 GPC5 DOCK11 MAT2B TRABD2B SMYD2 CTSC TBC1D14 VAC14 WSCD1 TSPAN33 TMEM217 MN1 SWAP70 BICC1 RBFOX2 NEK10 TCF12 CRMP1 TSNARE1 EFHD2 RBM43 CPED1 MB21D2 LAMA5 KCNK2 ASPHD2 GPR12 NTRK2 TSN ACP3 ARL14EP GSE1 DHFR2 SHANK2 DIO2 SCRT1 SHOX HPCAL1 TBC1D1 ARK2C HSPA8 BHLHE23 AGFG2 GARIN4 STAC DUSP10 KSR2 PLEKHA5 FAM120A TRIM49B SOS1 KIF26B CDH10 PLA2G2A DDAH1 GSC PRDM2 MAP3K4 PLOD2 SESN3 ELFN2 NOL4 HHIPL1 SNX7 RANBP3L CHAC2 STK38L GYG1 PLEKHF2 SOWAHC PLXNA1 INSIG2 LNPK FAM13C TMEM47 DENND4A FCGR3B LRRC70 MUC20 NALF2 C18orf63 MED12L GIN1 PAX7 ASCC2 DCN ABLIM2 TENM2 ONECUT1 APLN VGLL2 KLF5 HIF3A RNF217 STUM NKAIN2 KIAA1958 ATXN1 PTHLH SLC38A11 PPP1R1C IL17RD PSAT1 TNNI3K ANKRD50 CCDC88C VAV2 ENHO DSEL WIPF3 FBLN2 SAMD12 MGST2 VCX ITGB5 TMPRSS11E GOLIM4 ARSB PKN2 NAALADL2 STMN4 NR3C2 CCNH USP6NL TMEM200C COL2A1 EPC2 SEMA6D CCNG2 RARS1 SYN1 TCF7L1 PARP1 ARRDC4 CNTNAP5 ZIC2 NPSR1 MEF2C SOX14 LTBP2 SPATA31D1 PKHD1 NANOS2 A2ML1 ZNF683 C3orf70 IFI27 TNS1 LRRC1 ATXN2 DACH1 VWA5B1 PELI2 FAM3C CRTAM ZNF438 ZAR1 MRLN RTN4 TAFA1 PDLIM5 RBM19 UBR5 TRAF1 TJP2 EYA2 LCLAT1 RIN2 ADAMTS6 SLC13A1 TEX29 SLC35B4 CDKN3 C12orf71 HGD MAPK8 RAB3GAP2 DCLK1 MTPN FEZF1 VWDE MFGE8 SLC25A43 TRIM32 PRPS1 HABP2 SORCS1 PIK3C2G SNTB1 CAVIN4 ABTB1 CDCA7 LAMA1 ACTR3B PHLDB2 ZDHHC17 THADA PRXL2A UROC1 TRAK1 CD6 POU2AF1 GTF2B C1GALT1 TCHP CHD1L IL33 XRCC4 H1-1 MAP3K7 DDX31 MAP7 ZNF521 NCOR2 SLC24A4 ZP3 OPHN1 SLC24A3 SRP54 SLF1 AMPD2 EVC2 LMNB1 KCNN3 SCYL3 ADAMTS17 CAAP1 POU2AF2 ANKRD6 LRRFIP1 ST6GAL2 CD34 ZNF385B DRC11 LRIG1 GFRA3 B3GALNT1 MANSC1 LRRN1 PLCL2 KCNE5 CTSO OTOS TMEM263 ZNRF4 PHKB C9orf72 ZBTB14 PXDN CD36 DOK5 PNMA2 RPS27A SATB1 UBE2T PAX6 MSRA PSD3 ST8SIA3 ASCL1 KIF21B MMD LDLRAD3 ODF1 C9orf152 KCNE4 ARHGAP24 REEP1 COX4I1 TMBIM4 CEP128 ZDHHC23 ARHGAP18 ERC1 CIROZ TTC22 C8A MYO16 LMO3 MPC1 RUFY1 NEDD9 ASXL2 ADHFE1 ACTR2 CDK5R1 PRICKLE1 CAMK2B PXDNL NRP2 CCDC112 TNR TAX1BP1 ARL6IP6 SP4 PLA2G3 CDH2 NXPH1 SYK MSI1 MTM1 TRIT1 RPS6KA3 DCLK2 THSD4 MTCL1 OR52E2 STK32C RASGRF2 TNIK CD28 SLC6A8 TMEM222 CDKAL1 ECRG4 RUMY2 DAB2IP FOXP1 PHF14 URB2 PARD3 STRIT1 ZNF112 ZNF543 MDFIC LINGO2 KLHL13 ZNF732 FBN1 SMAD4 ATXN7L1 CLINT1 FAM76B TMEM163 BUD13 CATSPERB MAN1A1 TTC1 JARID2 RETREG1 SATB2 ARFGEF1 CAMK2G CSNK2A3 TMEM117 ACOXL TRERF1 NRG1 SLC35F3 GHITM SHISAL1 HSPB1 MARK1 TMEM243 ADCY8 OLFM3 RAB14 DSC3 GJA10 VSX2 VMA21 PID1 ARX KCTD6 TMEM174 USP3 DLG2 HLF LARS2 GCC1 TMLHE SYT4 SNTB2 GYPA JPH1 PSTPIP1 BMP7 PLEKHG7 YTHDF3 NAIF1 VANGL2 GRIA4 FOXN2 NOTCH2 PSD2 SLC30A8 MTHFD1L CRTC1 GLI3 FAM13A RFPL4B RHBG MAMLD1 KLC2 C6orf118 GDPD2 CNOT1 LHX2 ZNF148 ITGB1BP1 MAP2 ASGR2 STPG1 FRMPD4 LRPPRC TMEM170B ZNF184 HSD17B6 ENAH PLA2G4A SLC35F1 LAMC3 ARFGAP2 CACNB2 GALNT17 MTMR10 LUZP2 CDO1 SYNE2 ZNF423 ACTC1 ZNF326 ABCC3 TXNDC11 SND1 MMP16 SEPTIN9 ARHGEF3 PLSCR4 SAAL1 RASSF10 LRCH1 BAIAP3 POU4F1 TEX101 ZMAT4 CACNA1E IGFN1 BBOX1 FZD7 TNFRSF11A FAM219A DNAH7 PLCB4 NFATC1 PITPNB PAGE4 UTP11 FYB2 RND3 LIFR USP13 CARM1 MAB21L2 IGFBP2 CAP2 LYPD6B PIGR WDR72 ACOX2 MYCBP2 OR13G1 ZMYND12 FAT3 BARHL1 UFL1 RPS24 SMIM10 SAT1 THAP3 EPHA4 GRM5 WNT7B ABTB3 KBTBD12 GPRASP3 IL7 ST3GAL2 RPAP3 ZC3H15 LYPD1 SHCBP1L ARRDC3 OTUB1 FBL TAF1B CSMD1 NSMCE2 TECTB PLAC1 FEZF2 EML1 TMEM191C CEP120 SEM1 RASGEF1C ROBO1 TUSC1 KBTBD8 MAP1LC3C RIC3 TMEM260 RYR1 LHPP CLCN4 EEF2K PNPT1 ARID3B PTPRC ZDHHC14 HACE1 WWC3 KIAA1549L DLGAP1 KANK1 SPANXN4 WIPI1 MID1 REEP3 GFPT1 FGFR4 GABRG1 LRP1B FGFR1 B9D1 EDN1 GLTP PARD3B ZNRF3 CALCRL SAP130 CSNK1E CNTLN DPYSL3 STC1 LOX LTBP1 CSNK1G3 CES5A QRFP SLITRK1 SP2 CCDC27 PLSCR5 PTN ATP7B RGS8 RAPGEF4 ATP1B4 MAGI1 RAD23B ARHGAP42 DHDDS ZIC3 CAMK2D ROBO2 FBXL4 SLC1A3 SPHKAP CLSTN2 BCO1 ULK4 NOL10 CYP2J2 TMEM181 NRXN3 POLR3B HES1 RAVER2 ENTPD1 NELL2 WDR17 FSHB TEKT5 PTCH1 CREB5 LMAN2L CFAP221 GAREM2 NEGR1 TRIO ESX1 BCL10 ROS1 GHRH PRR20E NTS FOXO6 NCS1 ZPBP TET2 PCDH15 MYO7A NDUFAF6 NXN CA8 KCNC1 S1PR3 H1-3 BCL11B PWWP3A RPRM CSDC2 EPAS1 P2RY14 MAP3K13 ZC3H18 NOG RFX4 HKDC1 WWOX ZBTB33 SH2D1A KAZN CHLSN AGMO PDGFC MPPED2 SLC41A2 CSPP1 SOHLH2 TLL2 H3C11 SFXN1 PIK3CB VTCN1 LYG2 NRDC COMMD9 MECOM CCDC33 PCDH8 TC2N TCEAL9 ZNF860 FGFR3 ARL4D CNTN4 ADGRG6 PIK3CG ARSG NEB KLHL42 WNT5A HSF2 THAP5 CTXN3 FBXL7 TRMT61B SEPTIN11 PRKAG2 TRANK1 CYB561D2 PASD1 ADGRB3 NR1H4 NDUFV2 SOX11 FNDC3B PIK3R1 LRRN2 TNFRSF14 MDN1 LHX8 LRRC17 KLHL29 GPR143 PARP11 CHD6 NHS PAH JAK2 GPD2 LGSN NHSL1 ABAT DDI1 B3GLCT MLIP GLI2 SNCAIP OLFML2A PARVB LMNTD1 TTC29 BID DNAJB12 SCARA5 SLC9A9 TLR4 BMPR1B VEPH1 VCX3B UGP2 CCDC90B SARDH SPSB4 GMPR AKAP7 RPL38 TSPAN9 MMADHC SOCS1 CYS1 COL4A6 PPA2 ATP13A5 LMAN1 MAST2 PIK3R3 EPHA3 CMIP PRF1 KCNA3 SSR1 SOX9 PGA3 SSBP2 STAB2 SEZ6L LBP ZFPM2 CAMTA1 C16orf86 TRPC4 EEF2KMT SLC13A5 SYN3 KIF6 MKNK1 FHOD3 LMO1 RBMX SMAD3 FREM1 PCTP DCTD CASZ1 EPHB1 DGKH EMILIN3 NOVA1 NTMT2 BRINP3 MPRIP PRIMA1 RASSF5 ZC3H12C SCN10A FNDC8 ADGRV1 TLE4 LMO4 PRDM5 CNTNAP2 GPR39 DISP1 DHRSX SKAP2 DLG5 C2CD5 RTL4 KCTD12 ANKS1B FARP1 EML4 SPACA1 PGBD5 NUDCD1 NOTCH1 CNTNAP4 KYNU PTH2R SLN SLC22A16 LRRC3B PGAM5 ACMSD CHODL PLXNA2 HSPA9 FOXD1 TTI1 NDST4 DCHS2 TLK1 SLC2A8 GABRA5 NPPA CD200R1L NIN NPL CHST10 PRAG1 MED9 HESX1 CCDC167 ITSN2 PITPNA SAMD3 PCDH18 SERAC1 DGKI OPCML SLC26A3 FOXO3 LHCGR MAST4 LAPTM4A CAMKV GBP3 SPATS2L SRBD1 PRKG1 BEGAIN CNIH3 SDK1 ATP2B2 ERI1 GLCCI1 CLDN23 CDHR3 SH3RF1 WDR27 SUCLG1 ESRRG SH3GLB1 TTYH3 USP6 HES5 UNC5A TOMM7 NRXN1 TFIP11 GPR137B STOM IMPA2 CBLB WIF1 SCIN VCAM1 REDIC1 SIPA1L3 CCDC63 CRIPTO3 OPTC C5orf47 PDGFRB MTPAP KCNT2 P2RX3 NRP1 REXO2 TMEM216 GJA1 EVL MAP3K8 RHOBTB2 SRGAP3 FHIT BEND5 KLF6 NTM CADPS ARHGAP20 KLHL3 DNAH5 STON2 DEPDC1B SLC28A3 KCTD16 CDKL4 ACVR2A IREB2 ALKAL2 SYT1 SLC6A7 GRM3 MACIR PDE3A STARD13 MRTO4 RNF43 C14orf180 NDUFA12 ADAMTSL1 GOLGA8B PSMA1 KIAA0825 CDIP1 GALNT8 DERL1 TNS3 GRIA3 NEUROG2 TNFSF13B HLCS CORO6 AK4 GPAM ADRA1A TMEM196 PACRG PPARGC1A COG2 RNF185 SYBU RNF182 VRK1 ANXA2 GPC6 LUZP4 UNC93A ZFHX3 TSC22D1 EED ZFP36L1 TFDP2 UBASH3B AFF3 NXT2 BLVRA RAB11FIP2 EDNRA PRLR RBMS1 EPHA8 CALD1 SALL3 UBIAD1 STK39 TAL2 ODAD2 DAZL MTRES1 DCC PPP1R36 TMEM178A LRRTM2 C16orf78 CWC22 CER1 GREM2 SLC26A7 IL32 IGF1 DGKB DPYSL4 SIX2 FOXN3 MEIS2 RNGTT NARS2 FOXN4 INO80D GYPC CCDC59 LMX1B TKTL1 PLEK ACTL8 TMX3 SIPA1L2 SRC LAMA4 HMGN5 CDH4 BCAN LYPD6 TTLL9 CEP112 LYRM2 RASD2 KDM1B KICS2 DNAJB13 LAX1 ADRA2A PLCH1 PRMT2IP RRAGC BANK1 GALC TOB1 SMIM20 SPIRE1 OCA2 NCAN HIVEP3 DIPK1B IKBKB CPEB4 RNF130 GLIS3 AUH WDR4 PPP1R17 BCL6 RIPOR2 CDCA7L FAM180A PTPRE CCDC71L TUT7 SCRN1 B3GNT9 MGAM ABR ZP2 ERLIN2 SLC15A2 PHTF1 STX2 CDCP1 ADAR SOX3 ELAVL4 KNDC1 LRRN3 DENND1A RALYL DNAH9 SQOR PJA1 RAB3C MYO18B MEOX1 SEMA5B PWP1 PDE11A CPQ CTNNA1 LHX1 GAP43 CHST2 ASTN1 RGMA TTC28 DNAH1 AMPH FGD1 NRXN2 FBXL17 DYNC2H1 JADE2 KIFAP3 SLC16A7 FOXC1 NELL1 LGALS8 TMEM252 MLN MYCL LRRC40 CHST15 HCLS1 PAX8 NEIL3 FAM47C GAS1 OTOF RAG2 RYR3 SLC1A2 PNMA1 SV2C TNFAIP2 TIAM2 HGF PTPRZ1 POU3F2 LGALS3BP SNX10 PITPNC1 CDKN2B S1PR1 CCN6 AUTS2 ARB2A TWIST2 GEM DCAF4L2 MRRF ANO5 CCR7 NUFIP1 HEXB PDE1C ORC4 SLC2A3 GFOD1 NAV2 ANKRD55 NRAP VGLL4 ARHGEF16 CBLN2 LY75-CD302 ALDH1A1 FGF1 EDN2 RIT2 PDZD2 CADM1 PLXNC1 RNF148 KCNH3 SPRY1 ACSL6 NTN1 SLC25A52 ZNF177 CTSL PIK3C2A KCNK16 DICER1 HSPH1 RNF103 RORA NDUFB4 C8B SCMH1 TAB2 CELF1 SAMD5 ANGPTL1 TBL1X TMEM150C CDH8 IL15 IL20RB NDST3 SLC2A14 NOS1 BICD1 MCM6 RAD51B SUSD1 RIN3 FAM241B PRKD1 CADM2 CTXND1 ETV1 ARHGAP36 DIRAS3 TCP11 SIRAL1 RGS3 DZIP1 PGM1 TRPS1 DLK1 PRELID3A ASB1 NBEA CORO1C GBE1 ZNF92 NAV3 SERBP1 RERE EFHB NUP93 F2RL1 HIVEP1 IMPG1 SPARCL1 SERPINI2 POU5F2 NOS1AP CFAP77 SEMA3A CCND2 ING3 THRAP3 MAP6 SLC35D4 MAOB DMRT2 RWDD3 RIC1 PAPOLA SLC22A3 ATAD2B UBE2U IPMK SLC5A9 MYOZ3 CCDC196 SORBS2 INHBB NDUFAF8 RAP1GAP INSC NPNT YAF2 ASCC3 FBXL14 LDHB ATG4A NALCN RAB32 SSBP3 TMEM178B ZNF770 HS6ST2 TMEM161B ASXL3 PLAAT1 LRP8 MTERF1 DNAI7 TRHR SLC43A2 CROCC TXNDC8 PREP ARHGEF10L RPRD1A RIMS1 SEMA3D PDE7B LHFPL6 PDZRN3 CCDC163 ADCYAP1R1 HUWE1 MLPH WNK2 PICALM SMOC1 ZFR MROH9 EYA1 CCDC198 KREMEN1 ABCC9 JMY WNT8B ARAP3 COL1A2 STK24 BTBD17 HDAC11 STIM2 AASDH METAP2 ARL4A ELMOD2 CCDC141 CHP2 GNG4 PACSIN2 ALG10B TNPO3 AHCYL2 DISP3 CGGBP1 NR2E1 NMD3 TFAP2B YARS2 GSG1L MARCHF10 PROK2 DOCK4 SHROOM3 CARHSP1 NTNG1 LIF REPS1 CELF2 CFAP36 MLC1 PBX3 P4HTM CHSY3 SLCO1C1 DYNC2I1 NPTXR HAPLN1 PYGO1 GALNT18 LDLRAD4 WWC1 SMOC2 OLFM4 FGD4 AKAP11 SST PLAGL1 GFM1 HIPK3 DIO1 CNTN1 DPY19L1 ATG7 MTERF2 ZNF385A EPM2A QKI EGF TUNAR WDR1 PRELID2 EFNB1 E2F7 C10orf105 WDR25 FAM177B FAM181A ATP6V1G3 RS1 NAV1 ADTRP SGPL1 DIPK2A SLC6A1 BASP1 PAMR1 SMAD9 FBLN1 MARVELD3 NYAP1 AXIN2 GYG2 SHISA4 YTHDC2 ATF7IP PTPRG NRSN1 CLIP4 TMTC1 TXK UTP25 RSU1 TMEM108 THBS4 FBXW7 GUCY1A2 FBXL3 ATP1B2 CTR9 SCNN1B KDM2B ZBTB7C LRMDA PABPC4L ATXN7 ARPP21 PRDM1 ALX4 CCDC190 CST9 OFD1 RPS29 TGFBR3 ARHGAP28 AIG1 DPP10 ANK3 SAP18 TMEM164 LPAR1 NT5DC3 GCA ABCA1 NRN1 FGF12 PLPP3 CDK14 MEI4 MAPK10 SLC14A2 CACNG5 PDZD4 CFAP20DC SLC17A8 C11orf87 EXTL1 E2F1 FAM167A KCNN2 C1orf21 HNRNPA3 CACNG1 GRIA1 SLC22A2 PTGFRN TLE3 SLC16A2 DPYSL2 TLE1 RPS6KC1 SSUH2 GRAMD4 SULF1 RIMKLB AKAP13 KCNAB1 NOX4 MEP1B DEPDC1 GRAMD1B KIF21A FBN2 ARHGEF6 MIS18BP1 VWCE PTK7 ASNS NID1 SLC9A4 ADAM23 PDZRN4 NOPCHAP1 CMKLR2 FAAP20 AHDC1 C1orf87 GXYLT1 HCRTR2 IRX6 LITAF CWH43 CNTN3 UVSSA MSI2 PRDM11 CEP295 ZDHHC15 CHRM2 IQUB BCAT1 NEO1 TRH CEMIP2 RGS7 SLIT1 DCP2 CAMK1D CHST9 HOPX SSPN FLRT3 IQCJ CWC27 BCKDHB FYN GSX2 CIB4 BCAR3 BOLA3 TOX3 SLC26A5 CFAP46 SLC15A1 SLC43A1 SPECC1 TRIM36 FAM50B TUBA3E ABRACL GPR88 CPA2 KCNG1 NEDD1 GRIK3 HILPDA TRPC7 ZBTB18 BMP2 ADAMTS20 BSX PLA2G12A ALOX5AP SP3 GRK3 PCCA HMGB1 RUMY3 MFF ADAM12 SPTSSA MYO3B AFF2 ARHGEF26 TFRC RAI2 CYRIA TRIB2 ADRB1 SLC12A8 MMP7 NSG2 PLK1 KHDRBS3 PLEKHA7 ZMAT3 COBL LHFPL1 SUDS3 TYRP1 ARSD XRN1 FOXP2 PDZK1IP1 TPBG MATN2 PHLDA1 TMEM131L ACCSL WDR41 FDPS EMX2 ACSS3 ADGRA3 PRMT8 GIMAP4 DAPK1 HELB AFAP1L1 RAI14 CSTF2T RASEF RDH12 PRMT3 DHX9 AQP4 MARCHF6 TPP2 PCSK5 PBX1 CNTFR REG3A PLEKHG4B ARMS2 CAPRIN1 KCND3 FMO3 TACC1 IRX1 ATP6V0A4 E2F3 SNTA1 LRRC74A MTSS2 DAOA NYX GBA3 ENDOU SLC25A1 PDE9A NOL11 CLVS2 ALDH1L1 RALGAPA2 ARHGEF28 BMAL1 TNMD UCHL1 GRIN2B ST6GALNAC3 NLGN4X SLC39A10 LRIG3 PTPRO ADAMTS7 LMBR1L MINAR1 PNMA8A PTPN4 TMPRSS7 PGBDF CT83 TBL2 XAF1 PRPS1L1 ADAM30 TRAM2 STEAP2 SPP2 MYH10 VCAN ERBB4 KIF14 XPR1 PCSK1 KRT85 ALDH1L2 IPO8 ZCCHC7 FEM1C MRPL35 LIG4 TTN CDC50B ESR1 PLPPR4 CEP83 YJU2B CHD9 ZC3HAV1L SOX6 MCTP1 FAP CLNK OSTN SOX2 FGFBP3 SMAD5 SFRP1 ICA1 HS6ST1 ZEB1 ARSL OXSM IQGAP2 AGPAT4 MFAP4 PGRMC2 TMTC2 APLNR IGFBP3 DHRS3 EBF2 PTBP3 PAK4 BOD1L2 PUM3 DOCK7 SNTG1 POU2F1 HEG1 ABCB11 MTTP BEND3 LEKR1 ZNF621 TPH2 RAB38 FGFR2 ARHGAP10 TMEM186 CEP43 FNDC9 NADK2 BOC ZNF706 ANKFN1 NUBPL BSDC1 NCALD ZNF717 TFDP3 ABLIM1 NUDT11 CTTNBP2 SEMA4B ANOS1 DPP4 COL4A1 TWIST1 SASH1 C12orf42 GALNT3 KIF5C GABRA4 GRB14 PDCD6IP SLC16A9 PALLD APBA1 NNAT CPNE8 BMPR2 MYO5C NMNAT2 CCDC150 ATP2C1 CNTN5 KALRN UACA SORCS2 ADRA1D INO80C SLC35D3 ATP23 SEC14L1 PRDX6 CTNNA2 NEURL1B PAPPA PPP1CB H2BC14 LPP RHBDD1 CELSR1 PCDH19 ZBTB10 GPM6A FAM110C SLC10A2 ERCC6L ASAP1 LDLR TFEC TNNT2 NR2C2AP PKDCC ASS1 HMHB1 TOP1 SELENOF CTNND2 DHX35 PPP2R2C TP63 FGD3 PLXNA4 TSPAN12 CAPZB GRIK2 RAB3GAP1 PODN SRGAP1 TNFRSF11B ACKR3 TEKT3 CCNY AMIGO2 CEP78 FAM53B KRT5 NPY NFIB RSPH1 CSF3R MRPS10 ACOT7 SYT2 AGAP1 TMEM209 CYP26B1 FAM170A CACNA1S SETMAR IQSEC1 CASQ1 TVP23A EFNA5 XRCC2 MFNG GALNT2 PRR7 TOX CXCR4 CLSTN1 PRKCE OR9Q1 CD101 MBD3L2 IHO1 NDP WASF3 F3 RPA4 ASAP2 SPATA18 BCL2L14 SIX3 DAAM1 MOB1B FRS2 GPATCH2 CDC42EP4 IGFL1 TEX26 DCX DDX1 CLDN10 PGAP1 BTBD16 OTOL1 STARD8 GABRG2 SPON1 POLG KLHL14 SYNPO ZC3H11D PDE4B RFTN1 FAT1 RHCG PEX14 SLC34A2 TAFA2 SYNPO2 MRPS30 GNPDA2 CERS3 CYP26C1 ZMAT1 CD55 OXNAD1 ZDHHC19 PHACTR1 LINGO1 RASGEF1B MAGEC2 UBAC2 FRRS1 SNX24 VPS13C COX6A1 THSD7A ADAMTSL3 PLXNB2 CFAP90 MAF GSK3B MCTP2 DMAC1 LPAR4 TLR5 CBFA2T2 AMOT RAB12 SALL1 CACHD1 NMNAT3 ALPK1 ABCA4 PCDH17 DIPK2B TENT5B KDM4C TRAPPC2 NREP CXCL12 MXI1 PAK3 MAN1C1 CDC42EP3 FAM163B KIAA1217 ARID1B HRH1 NMUR2 CDK6 DGKK NKAIN3 TMEM182 TRIM49D1 PUM2 VCL PACSIN1 ENTREP1 SHROOM2 EEFSEC PTPRT CUX1 ISM1 PLCB1 RARB FTCDNL1 SLC25A30 KLHL25 OLIG3 ABI3BP ATP2C2 SNRPN MED13L THNSL2 ASPH SORL1 ARHGAP12 TMEM132B DNMT3A TOPAZ1 PLEKHO1 EPS8 SPMIP6 ALK TOP2A FAM124B FER1L5 MARCHF4 THSD7B CYP4F2 DCDC1 SMARCA2 ANK2 CCDC146 ADAMTS3 SCARB1 POLL EHBP1 CCDC178 SKI AP5M1 CSGALNACT1 HECA FGF13 OMA1 PRDM16 ACVR1 RPE65 FAM107A NUP210 CCDC70 PCGF2 ICOS SNRK DMD
